Source: Rummagene, which extracts columns of genes from supplementary tables. Genes are given as human symbols even where the study used another organism, and not in the table's order.

Genes (46): ACAN CCL2 CCND1 CDKN1A CEMIP CYP26B1 ELN ENPP2 FBN2 GAS1 GDF15 GPRC5A GRIA1 H1-2 H2BC12 HACD2 IGFBP2 IL1B LAMA3 MAF MAN1A1 MASP1 MFAP4 MMP1 MMP3 MYO1D NDOR1 NREP NT5E OSR2 PDE5A PLAU PODN PPL PRDX6 SERPINB2 SNX30 SP6 STMN2 SYPL2 TFPI2 TINAGL1 TMEM119 TNFRSF10D UBC WNT2
Column: ppat.1010748.s006.xlsx-Tabelle1-Name
Caption: we analyzed the top 50 differentially expressed genes from the comparison wt vs dox (**S1 Table**)  Log2 fold changes in ATRX knockdown HFFs compared to control HFFs.The top 50 differentially expressed genes upon depletion of ATRX (wt vs dox) (adjusted p-value < 0.01) are listed. Non-coding RNAs are depicted in grey.(XLSX)  Click here for additional data file

Genes (84): AIM2 ANPEP APOBEC3B ASF1B ATAD2 BEST3 BRCA1 C3AR1 CACNG8 CCL2 CCL7 CCL8 CD38 CDC25A CDC6 CDCA5 CDCP1 CEACAM1 CENPU CHAF1A CHAF1B CIITA CSF3 CXCL1 CXCL8 CYP2J2 DSN1 DTL E2F1 E2F2 E2F7 ESM1 EXO1 EXOC3L1 FAM111B FEN1 FREM1 FZD8 G0S2 GINS1 GINS3 H2BC17 HAS2 HELLS HLA-C IFNLR1 IL4I1 KISS1 MCM10 MCM2 MCM3 MCM4 MCM5 MCM7 MMP1 MYBL2 MYEOV ORC1 ORC6 PAQR4 PERM1 PKMYT1 PNP PODXL PPM1J PTGS2 RAD54L RNASEH2A RRM2 SERPINB2 SFRP1 SKA1 SLC2A5 SLC43A3 STRIP2 TFPI2 TLDC2 TNFRSF1B TSPAN33 UBC WDR76 XDH XRCC2 ZNF367
Column: ppat.1010748.s007.xlsx-Tabelle1-Name
Caption: wt vs IFN. The top 100 hits with a negative FC are listed in **S2 Table**  Log2 fold changes in control and ATRX knockdown HFFs upon IFN-β stimulation.Differentially expressed genes upon IFN-β stimulation in control cells (wt vs IFN) and ATRX knockdown cells (dox vs doxIFN) (adjusted p-value < 0.01) as illustrated in Fig 6D. The top 100 hits with an attenuated induction in ATRX knockdown cells compared to control cells are listed. Non-coding RNAs are depicted in grey.(XLSX)  Click here for additional data file

Paper: PMC9387936
